Paper: PMC7726308
Gene lists read by software from the paper's tables and supplementary files (Rummagene). Names were converted to human gene symbols, whatever the organism studied; row order is not kept.

Column: Supplementary_Data1.xlsx-Supp_table_1-Table_SI_Scisoon_ctDNA_sequencing_panel
Caption: single-nucleotide variants were determined by VarScan (v2.4.1; https://github.com/dkoboldt/varscan). The sequenced genes are shown in **Table SI**  Scisoon ctDNA sequencing panel
Genes (120): ABCB1, ABL1, AKT1, ALK, APC, ATIC, ATM, ATR, AURKA, BRAF, BRCA1, BRCA2, C8orf34, CBR3, CCND1, CDH1, CDK1, CDK4, CDK6, CDKN2A, CHEK2, CSF1R, CTNNB1, CYP1B1, CYP2D6, DDR2, DPYD, DYNC2H1, EGFR, ERBB2, ERBB3, ERBB4, ERCC1, ESR1, EZH2, FANCA, FBXW7, FCGR3A, FGF19, FGFR1, FGFR2, FGFR3, FGFR4, FLT1, FLT3, FLT4, FOXL2, GATA6, GNA11, GNAQ, GNAS, GSTP1, HAS3, HIF1A, HNF1A, HRAS, IDH1, IDH2, IGF1R, JAK1, JAK2, JAK3, KDR, KIT, KRAS, MAP2K1, MAP2K2, MDM2, MET, MLH1, MPL, MSH2, MSH6, MTHFR, MTOR, MTRR, MUTYH, MYC, MYD88, NF1, NOTCH1, NPM1, NQO1, NRAS, NT5C2, NTRK1, NTRK2, NTRK3, NUDT15, PDGFRA, PDGFRB, PIK3CA, PTCH1, PTEN, RAD50, RAF1, RB1, RET, RICTOR, ROS1, SEMA3C, SMAD4, SMARCA4, SMO, SOD2, SRC, STAT5A, STK11, STK4, TEK, TP53, TPMT, TSC1, TSC2, UGT1A1, UGT1A9, UMPS, VHL, XPC, XRCC1

Column: mco-14-01-02178.nxml--Unnamed_0
Caption: analysis of ctDNA from mRCC patients to date (6), despite using different sequencing panels (**Table II**)  Comparison of mutation frequency across datasetsGeneMETMYCPTENTP53GNASHNF1AFGFR4RICTORMTORAKT1RETFLT1JAK3AURKAIDH1MYD88
Genes (16): AKT1, AURKA, FGFR4, FLT1, GNAS, HNF1A, IDH1, JAK3, MET, MTOR, MYC, MYD88, PTEN, RET, RICTOR, TP53
